Paper: PMC10308155
Gene lists read by software from the paper's tables and supplementary files (Rummagene). Names were converted to human gene symbols, whatever the organism studied; row order is not kept.

Column: mmc2.xlsx-Sheet1-Table_S2_Frequency_of_amplification_and_deletion_of_m1A_regulatory_genes_in_33_types_of_cancers; mmc2.xlsx-Sheet2-Unnamed_0; mmc1.xlsx-m1A_regulators_Cancer_pathways-Unnamed_1; mmc3.xlsx-Sheet1-Table_S1_Frequency_of_mutations_of_m1A_regulatory_genes_in_33_types_of_cancers
Caption: Multimedia component 2
Genes (10): ALKBH1, ALKBH3, TRMT10C, TRMT6, TRMT61A, TRMT61B, YTHDC1, YTHDF1, YTHDF2, YTHDF3
